Paper: PMC10257143
Source: Rummagene, which extracts columns of genes from supplementary tables. Genes are given as human symbols even where the study used another organism, and not in the table's order.

Column: NIHMS1902477-supplement-Data_file_S1__Raw__individual-level_data.xlsx-scRNAseq_Cluster_Markers_CD8-Unnamed_7
Caption: Raw, individual-level data are presented in **data file S1**
Genes (275): CKLF, LIME1, GBP2, ANXA5, GIMAP7, ITGB2, NUCLEOLIN, ARL6IP1, TFRC, SELL, ALOX5AP, RAC2, HSP90AA1, RPS17, GABARAP, PTMS, TMSB4X, EIF4A1, HLA-DPB1, CCT7, IGFLR1, MAF, HAVCR2, TOMM40, EIF5B, MIF, CCL5, GZMA, ENTPD1, VIM, BTG2, SAT1, RNF19A, NME2, CD8B, UGP2, H2AC20, CD59, MSN, C20orf204, EVL, FKBP4, CTSW, HIF1A, HCST, ANXA2, SLIRP, WDR43, DKC1, CD96, IER2, RAN, CTLA4, CSF2, HLA-DQB1, BZW1, FUT8, FTL, KDM5B, S100A10, HPGD, CCT3, TNFRSF18, HLA-DQA1, NAMPT, ARL4C, FBL, PRF1, KLF2, SH2D2A, H3C4, CDKN2D, MT2A, CFLAR, NHP2, DUSP5, ITGB1, CRIP1, HLA-DMA, H3C2, IMPDH2, B2M, CDC25B, PPP1R14B, SSB, CXCL10, DOK2, SLAMF1, CD63, AIF1, CCR7, TIMP1, CDK6, CAPG, CCT4, RPL23, VDAC1, ID2, JUN, GPATCH4, CD3D, S1PR4, CCL4, EBNA1BP2, CD2, PGAM1, CYCS, H1-10, MTSS1, MGST3, CYBA, LGALS3, LTB, PSME2, SLC75A1, SH3BGRL3, BATF3, DCTPP1, HMGA1, CCT2, PRDX1, NPC2, IL2RA, TNFSF10, CCT8, SATB1, EIF5A, NOLC1, TCF7, PPA1, EMP3, SERPINB9, TCP1, TXNIP, MRPL4, PRMT1, CARHSP1, HSPH1, FSCN1, H3-3A, ZBED2, JUND, LGALS1, HSPD1, CREM, ANK3, TNFRSF9, NUSAP1, GMFG, ARHGDIB, SELENOK, MAL, TIMD4, BHLHE40, TPRG1, NKG7, PYCARD, S100A4, METRNL, H1-2, LAG3, TOP2A, STAG3, YBX3, H1-3, PPID, DUSP4, HLA-DPA1, ITM2B, RASGRP1, PHGDH, SYNE2, HOPX, GNLY, IER3, RPL22L1, GNL3, NUCB2, ZBTB32, NME1, NDFIP2, RIPOR2, CD53, HLA-DRB5, H1-4, IL13, SERBP1, H1-5, CD70, CD74, S100A6, CTSD, UBALD2, CLEC2B, PAICS, CD55, TMSB10, HSPE1, ADD3, DDX21, AHNAK, STK17B, ATP8B4, SELPLG, SRGN, FOSB, ATP6V1G1, HLA-DRB1, GRHPR, CD99, FASLG, GJB2, NPM3, BIN2, SRM, KLRD1, SQSTM1, PHLDA1, FAM3C, SERPINB6, SPINT2, HSP90AB1, CD7, PTPRC, NOP16, IL32, LYAR, LTA, XCL1, STMN1, CST7, RSL1D1, NPM1, NCOR2, CCT5, CCL3, GATA3, HLA-DRA, CD44, CD52, CALM1, IFNG, CLEC2D, SLFN5, STAT1, COXFA4L3, YWHAZ, S100A11, MRPL12, FOS, CD82, FYB1, MRPL3, ISG20, FXYD5, GZMB, H4C3, KPNB1, TIMM13, PLP2, NOP56, FABP5, SDC4, C1QBP, IL2RG, IFITM2, CD8A, MYL12A, COTL1, BIRC3, RANBP1, TANK, CSF1, MRTO4, CCT6A

Column: NIHMS1902477-supplement-Data_file_S1__Raw__individual-level_data.xlsx-scRNAseq_TCF7_vs_HAVCR2_CD8-Analysis_of_differential_gene_expression_from_scRNAseq_TCF7_CD8_vs_HAVCR2_CD8
Caption: Raw, individual-level data are presented in **data file S1**
Genes (242): PSMB8, CYC1, CTSC, IL2RA, RPS17, AIF1, MYDGF, LAG3, SATB1, IMPDH2, ACTN4, HLA-DPB1, CREM, HIF1A, HOPX, ANXA2, MDH2, MRPS26, SQSTM1, CD52, SDCBP, HLA-DRB1, CFLAR, BCL2L1, CD96, CXCL10, GPAT3, CD59, IGFLR1, PSAP, IER5, RDH10, HCST, CD99, ANXA5, PRDM1, EEF1B2, AHI1, EIF5A, CD2, KLRK1, TPRG1, SLAMF1, CSF1, RNF19A, PPA1, STAT1, HLA-DQA2, CD63, CCL5, SRGN, ITGB1, HLA-DQB1, ANKRD12, ID2, CST7, RORA, SH3BGRL3, GAMT, S100A6, LDHB, BTG2, DUT, CD40LG, GADD45B, BZW1, LGALS3, JARID2, RAB11FIP1, FDPS, ALOX5AP, CTLA4, CCT7, FLNA, SQOR, GATA3, HSP90AA1, HMGB2, HLA-DPA1, SEPTIN11, CCL3, VASP, GNPTAB, CKLF, LGALS1, BHLHE40, SELENOK, IFITM3, RALB, IL32, GYPC, CCL4, PHLDA1, LMNA, MSN, CD8A, C1QBP, METRNL, C20orf204, HLA-DRA, GOLIM4, REEP5, EVI2A, FUT8, TNF, GBP2, ARL2, PTMA, HPGD, HLA-DMA, IL2RB, MAF, CD55, PSME2, PSME1, KDM5B, ENTPD1, NAMPT, HAVCR2, ESD, ACAT2, CSF2, AHNAK, ADA, FAM3C, PRDX1, RASGRP1, COXFA4L3, ARL4C, CAMK1, GNLY, HLA-DRB5, DDIT4, CD74, IDH2, VDAC1, SLA, ETS1, JUND, LTA, PRF1, NDFIP1, TNFRSF9, SPINT2, SERPINB6, CTSD, PTPRC, PTPN7, CD7, HSPA5, CD44, IL2RG, BIRC3, EFHD2, DOK2, CYP1B1, FSCN1, CDK6, CXCR6, TUBB, GLIPR1, NFATC3, CD3D, SLC75A1, PSMB9, FURIN, S100A4, RPS2, NCOR2, PHGDH, STX3, TIMD4, ZBED2, ATP8B4, TNFRSF1B, TNFRSF18, S100A11, PSMB10, GRAMD1B, PRMT1, FASLG, MAP3K8, ADAM19, CD82, TCF7, JUN, HMGA1, SH2D2A, FDFT1, HTATSF1, PRDX3, ZBTB32, GRHPR, HSPD1, RPL36, GZMA, KLRD1, BATF3, STAG3, GZMB, RPL7A, RPL22L1, IL13, MTSS1, DUSP5, IFNG, TPM4, TNFSF10, SOCS1, LTB, HMGN5, HLA-DQA1, TUBA1B, STK17B, NME2, TANK, SERPINB9, FAM162A, RPS18, GPR171, RUNX3, RPLP0, ITGB2, MGST3, ITM2B, PSIP1, CLEC2B, NDFIP2, GNG2, EIF4EBP1, CTSB, CBLB, ARL6IP5, SAMSN1, CLEC2D, CTSW, CCR7, TAP1, HSPE1, H2AZ1, H4C3, NKG7

Column: NIHMS1902477-supplement-Data_file_S1__Raw__individual-level_data.xlsx-scRNAseq_Cluster_Markers_CD4-Unnamed_7
Caption: Raw, individual-level data are presented in **data file S1**
Genes (222): IER2, CD63, S100A10, FYB1, TOP2A, AHNAK, RPS15A, IMPDH2, PA2G4, EBNA1BP2, CD99, ARL4C, CD7, TIMP1, NOP56, CD74, CYCS, H3-3A, SQSTM1, SATB1, ANXA2, GIMAP4, FURIN, CCL3, LGALS3, RPL22L1, CCT3, UGP2, CDC25B, FOS, NUDC, H3C4, RABAC1, CSF2, VDAC1, GPATCH4, CCT5, HLA-DPB1, S100A4, HMGA1, PAICS, NOP53, GZMB, RANBP1, ADD3, YWHAZ, SLFN5, SH3BGRL3, FBL, ISG20, LYAR, MT2A, NHP2, ATP5MC1, PHLDA1, GNL3, CYBA, S100A11, HLA-DRA, IL32, EIF1AX, SESN3, LIME1, HSP90AB1, UBALD2, H1-2, DDX21, HSPH1, MAL, HSPE1, FXYD5, LTB, MRTO4, NKG7, CST7, BIRC3, TOMM40, PNRC1, ALOX5AP, TRAPPC6A, RASGRP1, RPS27, CENPF, IL13, RAN, HOPX, RPL34, ITGB1, PLAAT4, FOSB, ITM2B, C1QBP, TXNIP, GIMAP7, ACAT2, CD40LG, MRPL12, SERBP1, SAT1, SRM, CD27, IFNG, SLAMF1, NME2, EIF4A1, ERN1, LDHA, GZMA, PPID, SELL, UCP2, STAT1, CD82, ANXA5, VIM, ID2, KLF2, SRGN, H3C2, CCT6A, HSP90AA1, NUCLEOLIN, IL7R, S100A6, MKI67, IL2RA, HLA-DQA1, IL2RG, RIPOR2, GBP2, LAPTM5, HLA-DPA1, NPC2, TNFRSF1B, NPM1, RPS17, H2AC11, CSF1, NCOR2, GPR171, CD52, FABP5, CCT2, H1-4, H2AC16, STK17B, TCP1, PPA1, RNF19A, CREM, EIF5A, BTG2, DKC1, TMSB10, MRPL4, PLP2, TCF7, CCL5, CD2, JUN, CRIP1, CALM1, YPEL3, SPOCK2, NME1, PPP1R14B, IGFLR1, LGALS1, TIMM13, YBX3, CD44, ARL6IP5, B2M, RPS19, EIF4EBP1, HPGD, H1-3, HLA-DRB1, PRMT1, CCT7, SELPLG, HCST, BATF3, HSPD1, DCTPP1, SLIRP, SSB, CD3D, CARHSP1, MIF, MAF, TNFRSF4, CD69, CYC1, H4C3, CCR7, ANKRD12, CD59, FKBP4, S1PR4, CAPG, CLEC2B, CCT4, PTPRC, DUSP1, HLA-E, CTLA4, STMN1, ANXA1, TNFRSF18, PLAC8, EMP3, H1-5, EIF5B, BTG1, NUSAP1, CDKN2D, KLF6, NOP16, H2AC20, ARL6IP1, TRAP1
